Paper: PMC9336205
Gene lists read by software from the paper's tables and supplementary files (Rummagene). Names were converted to human gene symbols, whatever the organism studied; row order is not kept.

Column: medscimonit-28-e937131.nxml--Co-expression_genes
Caption: The 17 co-expression genesADRB1ADRB2ALDH1A1CES1COX7A1HBA2KCNJ8SGK1
Genes (9): BCHE, CA2, CA4, FABP4, FABP5, MMP13, PLA2G1B, SCD, SLC6A4

Column: medscimonit-28-e937131.nxml--Co-expression_genes_1
Caption: The 17 co-expression genesADRB1ADRB2ALDH1A1CES1COX7A1HBA2KCNJ8SGK1
Genes (8): ADRB1, ADRB2, ALDH1A1, CES1, COX7A1, HBA2, KCNJ8, SGK1
